Paper: PMC7710202
Source: Rummagene, which extracts columns of genes from supplementary tables. Genes are given as human symbols even where the study used another organism, and not in the table's order.

Column: medi-99-e23477.nxml--Gene_symbol
Caption: the most significant clusters were obtained by using plug-in MCODE of Cytoscape which contains 1**3**  The names, abbreviations and main functions of the hub genesCD74HLA-DQB1HLA-DQA1HLA-DPA1HLA-DQB2HLA-DRAHLA-DRB5HLA-DPB1HLA-DOBHLA-DOAHLA-DQA2HLA-DMBHLA-DMA
Genes (13): CD74, HLA-DMA, HLA-DMB, HLA-DOA, HLA-DOB, HLA-DPA1, HLA-DPB1, HLA-DQA1, HLA-DQA2, HLA-DQB1, HLA-DQB2, HLA-DRA, HLA-DRB5
